Gene lists read by software from the paper's tables and supplementary files (Rummagene). Names were converted to human gene symbols, whatever the organism studied; row order is not kept.

Genes (11): IL10, TGFB1, BCL3, NFE2L2, STAT4, MRC1, CEBPB, IL1B, ARG1, CXCL2, SOCS3
Column: elife-91547-supp2.docx-0-Gene

Genes (739): RUNX1, KAT5, CREM, IRF6, NR2F6, ZNF205, NR5A1, POU3F1, FIGLA, TEAD2, ZNF197, TBR1, MXD4, HMG20B, STAT5A, FLI1, YBX1, ZNF417, UBTF, GLI2, ETV2, ZNF189, HMGA2, PRDM4, MLX, RREB1, DUX4, ZKSCAN1, DDIT3, KLF15, ASCL1, HOXD4, EGR1, DMBX1, E2F4, IKZF3, NFATC1, ZBTB32, TLX1, SOX2, MSC, ID2, MLXIPL, ATF3, AIRE, HOXB2, ETV1, FOXM1, MAZ, NKX2-1, KAT7, TCF7, CREB5, KLF5, HOXC9, LRRFIP1, MTA3, ATF7, NR4A3, HOXC10, FOXP2, SCRT1, MEIS1, TFCP2, ARID3A, TLX2, KLF13, FOXA2, RFX5, TFAP2A, AR, ZNF143, NR5A2, ZFPM1, KLF6, HOXA7, EGR3, NPAS2, NFIB, POU3F3, ZBTB11, ZHX2, LYL1, NHLH1, HOXD13, SREBF2, SOX11, RBPJL, GRHL2, ZEB1, TFEB, WT1, ATOH1, ZBED1, PROP1, ELK4, SMAD9, NPAS3, ZNF160, PROX1, HOXB9, THAP11, FOSL1, NFKBIZ, TOX4, FOXD3, TP63, TCF3, ARX, SMARCC1, BMAL1, PSPC1, MEF2D, AHR, HOXB4, FOXK2, CREB1, MITF, MYF6, MYF5, HIF3A, ERF, KAT6A, ELK3, ELF4, HLX, FOXP1, E2F3, HIF1A, ELF1, CTCFL, ZNF444, SREBF1, YY2, POU4F2, EOMES, HOXB8, THRB, GBX2, ZNF398, ZNF580, MZF1, CDX2, NFE2L1, ZNF521, POU3F4, BHLHE22, HOXA10, TFDP2, BCL6, SMAD7, TEAD1, PRDM1, NR3C1, FOXG1, SMAD6, PBX1, ATRX, POU3F2, CDC5L, ESRRB, DLX2, ZNF175, FOXO4, ETS1, BHLHE40, NFE2, ELF5, NEUROD2, ELF3, IRF8, ELK1, ZNF512B, LHX3, EN1, NFKB1, SMAD5, BATF, GFI1, ZNF639, NFKBIA, ZNF653, PRRX1, TCF21, NFYB, SP3, KLF16, TBX5, E2F7, RFXAP, ZC3H8, TAF1, EVX1, ATF2, FEV, FOXD1, HLF, SOX9, PAX6, NFATC4, NFATC3, NEUROG3, ID1, HOXB6, ZBTB18, RELB, CLOCK, NR0B1, ALX4, NR3C2, ZBTB7B, ZNF135, KMT2A, SOX6, MEOX1, SHOX2, OTX2, FOXJ2, ZNF410, ZBTB7A, ARID1A, NCOA3, PHOX2A, IKZF5, SFPQ, HES5, SNAI2, GATA4, ZNF184, FOXL2, RUNX2, NCOA1, MSX2, PRDM14, OTX1, SP110, PLAGL1, TFCP2L1, YY1, REST, TFAP2C, HIVEP1, RCOR1, GCM2, LHX4, POU2F2, RXRA, TGIF1, PRDM10, LEF1, SIX1, HAND1, E2F6, PBX2, MYNN, GLI3, PHOX2B, MAFB, PAX2, POU2F3, RERE, ZFHX3, ZFPM2, GTF3A, SRF, GSC, TCF12, BMAL2, HNF4A, PITX1, NPAS4, E2F1, ZBTB33, RORB, CREB3L3, TCFL5, KLF3, ZNF134, ZIC2, SIX3, HOXA13, VDR, FOXF1, NEUROD1, ZBTB14, TBP, ZNF589, ATF1, NR6A1, FOXN1, POU5F1B, VSX1, KAT6B, HOXC6, SRY, HINFP, RFX2, TCF7L1, HOPX, SOX10, HSF2, HEYL, PLAGL2, FOXQ1, PPP1R13L, VEZF1, HES6, HOXD8, KLF12, RELA, MNX1, SIX5, SNAPC4, EGR4, FOXL1, HOXC11, BACH2, RFX1, NR4A2, ADNP, KLF14, ZBTB2, NR2F2, ZSCAN32, ZNF652, CREB3L2, TRPS1, ONECUT1, IKZF4, ESR2, KDM5B, JARID2, IRF5, ZNF76, GATA5, ERG, DLX3, PAX1, PTF1A, IRF7, ETV6, RXRB, ZIC3, NKX2-2, NFE2L2, BARX2, HOXA9, HSF4, ELF2, ZBTB16, SMAD1, HMX1, ZNF239, CREB3L1, SALL1, OVOL2, PURA, JUNB, SOX3, MAX, MEF2A, TGIF2, NCOR1, MNT, MYBL2, GATA2, NFYA, ZNF300, RFX6, ZNF83, MYOG, HES1, EHF, SPI1, CEBPB, FOXI1, MGA, GRHL1, PPARG, NR2F1, XBP1, PURB, FOXN4, NR1I2, SMARCE1, DNMT3L, ATF4, ZSCAN4, ZNF350, HOXD10, TCF7L2, ZBTB21, TEF, PDX1, ESRRA, FOXO6, BCL11A, DLX5, SIX2, SALL4, FOS, NR2C1, LHX2, HOXA3, NKX3-1, E2F5, HOXC4, FOSL2, ZNF16, NR2C2, KLF9, NHLH2, SMAD2, EBF3, TBX3, RARB, THAP7, MSX1, JUND, ZNF496, NONO, ZNF8, NRL, POU2F1, BACH1, TCF4, PRDM2, CDX1, POU4F1, ZNF263, ZNF467, GATA6, BCL3, PGR, SP1, MEOX2, MLXIP, HOXD3, HNF1B, NR1D2, CEBPG, JUN, RFX4, HOXB13, HIC1, OLIG2, FOXC2, RFXANK, REL, ZFX, GLIS3, IRF9, HOXB7, SSRP1, USF2, MYBL1, ZNF274, HEY2, FOXF2, PAX4, ATF5, ZBTB5, MTA1, NSD2, TBX21, WIZ, ETV4, NR1I3, CRX, RARA, CUX1, FOXC1, TSC22D1, HMGXB4, ARID2, GLI1, LHX1, ZNF202, TBX2, ISL1, ZNF384, TFAP4, FOXA1, MAFF, MTA2, NFKB2, PPARA, GATA3, THRA, TWIST2, PRRX2, NR2E1, PBRM1, MYOD1, LMX1A, DNMT1, ARNT, ZNF592, E2F2, TP73, HAND2, OLIG1, TSC22D4, PAX9, ALX1, EBF1, DNMT3A, ZNF92, NR0B2, ZNF20, NFIX, ZHX3, GZF1, MYB, NFIC, MYC, CREBZF, HOXA11, HESX1, ZNF671, IRF4, TRERF1, SMARCC2, CXXC1, GABPA, IKZF2, USF1, ZEB2, TFAP2B, DBP, ZNF740, PBX3, ZNF267, BATF3, PAX5, POU5F1, ZXDC, ESRRG, SPIB, BHLHE41, ZNF24, ZNF423, EBF2, IRF2, NR1D1, CEBPA, FOSB, KDM5A, RXRG, MEF2B, NFYC, ZNF383, TAL1, KMT2B, GATA1, HHEX, ZBTB17, KLF8, PATZ1, KLF11, NFKBIE, MAFG, STAT1, PPARD, MXI1, CTCF, NR2E3, SATB2, ZNF382, ZNF446, NANOG, FOXP3, E4F1, KLF4, KLF1, DMRTA1, MAF, SATB1, SP100, ETV5, SOX13, POU6F1, ATF6B, HMBOX1, NR1H3, FIZ1, ZNF165, POU1F1, RORC, GCM1, HOXA4, ZNF419, EPAS1, FOXJ1, SMAD4, FOXE1, TP53, MXD1, ID4, KLF2, SPDEF, GMEB1, IRF3, ETS2, ZBTB44, NR4A1, E2F8, STAT4, NKX2-3, UBP1, LYAR, SOX5, SOX8, KDM2A, POGZ, PKNOX1, SP4, ETV3, ZNF766, SP2, HMGA1, TFE3, SOX4, GATAD2A, L3MBTL1, NFIA, PITX2, PAX3, ARID1B, PITX3, ZIC1, HOXA1, SOX17, ATF6, FOXO1, UTF1, PLAG1, MEIS2, FOXH1, STAT5B, ZBTB43, KLF7, RORA, ZHX1, NR1H2, TSC22D3, NCOA2, HOXC8, KLF10, STAT3, ID3, MBD1, ARNT2, IRF1, CEBPE, NFAT5, FOXK1, TBX20, HEY1, DNMT3B, ZNF579, PRDM16, HBP1, ZNF584, HOXC13, POU6F2, NR1H4, NCOR2, SPIC, CEBPD, SP7, HOXD1, EGR2, ZNF217, IKZF1, ZNF420, PAX7, ZNF148, MEF2C, SNAI1, HOXB1, NFKBIB, RARG, NFATC2, STAT2, STAT6, RUNX3, NFIL3, KAT8, MYCN, ZFP64, NRF1, HOXD9, TEAD4, CREB3L4, FOXO3, ESR1, SMAD3, TFDP1, TWIST1, ZNF644, HIVEP2, MTF1, POU4F3, LMX1B, HOXA5, ZNF224, MAFK, ZXDA, TBPL1, RHOXF2, DEAF1, FOXA3, DLX4, PAX8, ONECUT2, SHOX, RFX3, ZNF250, MECOM, HOXB3, THAP1, SALL3, DMAP1, JDP2, NKX2-5, SIM2, HNF4G, RBPJ, ZNF335, CREB3, ETV7, GSC2, NKX6-1, HSF1, SMARCA1, HNF1A, GFI1B, MAFA
Column: elife-91547-supp4.xlsx-Data_file_S1-The_human_Gene_Regulatory_network_hGRN

Genes (265): ZBED1, FOXQ1, TSC22D1, HOPX, E2F4, RBPJ, RFX1, ELF4, STAT5B, RARB, HIVEP1, ONECUT2, MAFG, RFX5, RORA, STAT5A, NR1D2, NFE2, GFI1, NFE2L1, ARID3A, FLI1, ZC3H8, EGR3, NR2F6, ZNF350, FOXC1, HHEX, TCF12, TFAP2A, SP3, ZBTB17, SPI1, MEF2A, KLF6, TCF4, RREB1, TFCP2, THAP1, YBX1, ARNT, E2F5, KLF2, IRF4, FOXO3, TCF3, HEY1, TFDP1, ZFX, FOXH1, ZNF467, YY1, SP100, E2F2, ARID2, HOXC11, TGIF2, NONO, AHR, ATF4, SMAD6, MITF, REL, RFXAP, MAFB, PAX8, PITX1, IRF3, ZNF175, ADNP, RFX2, PPARA, NR1H3, MAZ, IRF8, NFYA, MYC, ZNF644, FOXJ2, IKZF1, MSC, ARID1A, DNMT3A, RUNX3, SNAPC4, MEF2C, SP1, SATB2, ZNF584, PPARD, RXRB, ZNF224, DDIT3, MTA2, FOS, MYB, ATF1, HBP1, ZNF740, ESRRA, IRF5, NFIC, PRDM1, PBX3, ETV7, NFE2L2, IRF1, NCOA1, MAX, ZNF580, TFDP2, CREB3, SMAD4, PPARG, NFATC1, ETS2, CEBPB, ZNF263, RUNX1, CREB3L2, ZNF384, MNT, TAF1, UBP1, STAT3, HIF1A, SREBF2, ZNF274, HSF2, ZNF83, USF2, ATF2, RELB, POU2F1, MAF, VDR, SRF, TP53, TRERF1, SATB1, PLAGL1, RXRA, TCF7L2, REST, SOX13, E2F3, RUNX2, ELK4, ERF, TSC22D4, NR3C1, ETV3, NFKBIE, IRF7, LEF1, MEF2B, ATF5, MXI1, CTCF, MTF1, EHF, ETS1, HSF1, NFKB2, STAT1, NCOR2, ID3, LYL1, STAT2, SOX8, GABPA, MEF2D, NR4A2, ZNF92, ID2, RELA, TBP, SMAD5, ZBTB2, ZBTB11, PBX2, FOXK1, CXXC1, ZHX1, ZBTB33, CEBPD, ZEB2, KLF4, STAT6, FOSL2, MTA1, ESR1, ZNF217, KLF13, SP4, BATF, ERG, CREB1, KLF3, JUND, KLF9, CDC5L, STAT4, XBP1, MAFF, MBD1, FOXO4, SALL3, BCL11A, ZNF143, SIX5, E2F6, CEBPG, EGR1, DNMT1, NFKBIA, IRF2, MXD1, ZNF24, BCL6, HMBOX1, NFIA, TSC22D3, NFKBIB, SOX4, ATF6, JUN, CREBZF, CREB5, FOXO1, ZNF589, BCL3, ELF1, ZNF197, NFIL3, TGIF1, LYAR, BACH1, ZHX2, EPAS1, SP2, ELF2, SMAD7, ZNF76, TEF, IRF9, FOSB, CEBPA, NFAT5, ETV6, ATF3, NCOA3, NFKB1, TFAP4, DBP, E4F1, RFXANK, MYNN, HMGA1, SFPQ, EGR2, TWIST1, LHX2, SMAD3, JUNB
Column: elife-91547-supp4.xlsx-Data_file_S3-265_RFs_in_TF-set1

Genes (226): PPARG, IRF7, BACH1, ELF1, IKZF1, IRF3, ELF2, ZNF467, HMBOX1, ID3, CREB1, PAX8, ESRRA, ERG, RUNX3, MYNN, THAP1, ARID2, PBX2, XBP1, CEBPG, TCF3, E2F2, STAT5A, HEY1, TBP, ZBED1, NR3C1, DDIT3, NFIA, MEF2C, TCF7L2, ERF, ZNF740, MAFB, MEF2D, IRF8, NFKB2, NONO, NFKBIB, ETS1, HOXC11, ZNF83, STAT1, KLF4, ZFX, NR2F6, ESR1, DBP, SREBF2, KLF9, KLF2, VDR, PLAGL1, E4F1, TFCP2, MEF2A, ZNF263, ATF2, LEF1, ZNF589, SATB2, NFKBIA, ZHX1, FOXC1, JUNB, SMAD7, E2F4, ZBTB11, SP2, YBX1, ZNF384, HSF2, SMAD5, ARNT, ZNF584, TFDP1, E2F5, YY1, RUNX2, ZNF644, SPI1, MYC, CREB3L2, ETV6, NR1D2, CEBPA, TSC22D1, RFX5, ZC3H8, NFIC, HMGA1, MXI1, STAT2, CXXC1, FOXO1, USF2, CEBPB, ZNF197, NFE2L1, NFYA, ETV7, SRF, KLF13, MYB, TP53, RARB, RFX1, MITF, CREB3, FOXQ1, SMAD6, E2F3, ARID3A, STAT5B, SP4, GABPA, STAT3, CDC5L, ZHX2, ZNF76, SIX5, FOXJ2, GFI1, MXD1, TGIF1, NFAT5, REL, IRF9, CEBPD, MAX, PITX1, NFIL3, MAFG, NFATC1, MAZ, EGR2, FOXO4, ZNF24, ETS2, BATF, RELB, MEF2B, BCL11A, SP1, NCOR2, PPARD, DNMT3A, SOX4, ZNF350, SATB1, FOXH1, BCL6, KLF6, STAT4, SMAD4, EHF, IRF4, SNAPC4, NCOA1, TGIF2, TCF4, RFX2, TWIST1, TFAP2A, TRERF1, ZBTB2, NFE2, ZNF175, NFKBIE, FOSL2, NR4A2, ZNF143, ZEB2, DNMT1, ATF1, SP3, MAFF, BCL3, TFDP2, ZNF274, ID2, RXRA, ZBTB17, ZNF217, ADNP, HOPX, RBPJ, LYL1, HIF1A, SOX8, LHX2, PBX3, FOS, RFXANK, ZNF224, MSC, ATF3, NFE2L2, PRDM1, HHEX, MAF, ZNF580, FOSB, ELK4, NFKB1, FOXK1, ATF4, RFXAP, RORA, ARID1A, SMAD3, FLI1, MTF1, KLF3, MTA1, ATF5, EPAS1, FOXO3, JUN, CTCF, IRF1, CREB5, HBP1, SP100, EGR1
Column: elife-91547-supp4.xlsx-Data_file_S3-226_RFs_in_TF-set2; elife-91547-supp4.xlsx-Data_file_S4-Regulatory_factor

Paper: PMC13727075
